Paper: PMC6777682
Source: Rummagene, which extracts columns of genes from supplementary tables. Genes are given as human symbols even where the study used another organism, and not in the table's order.

Column: ijmm-44-05-1753.nxml--Gene_symbol
Caption: expression of all hub genes was associated with a diagnosis of SSc (0.7<AUC<1; P≤0.05; **Table II**)  Receiver operator characteristic curve analysis of hub gene expression for SScAUCIL6TLR4CYR61TNCSCG2SOCS3BMP4CALUPRSS23CLU
Genes (10): BMP4, CALU, CCN1, CLU, IL6, PRSS23, SCG2, SOCS3, TLR4, TNC
